Paper: PMC9493181
Source: Rummagene, which extracts columns of genes from supplementary tables. Genes are given as human symbols even where the study used another organism, and not in the table's order.

Column: fgene-13-989459.nxml--Gene
Caption: map was shown (Figure 3C). The details of differential methylation data are shown in **Table 2**  Characteristics of genes with significantly difference methylation levels in promotersHOXA2GRIK2MICAL2HOXA3RASSF2FOXS1TBC1D16HOXB3MYL9HNF1APIK3CDSALL4APCDD1PEAR1RBM20SLITRK5ZBED3
Genes (17): APCDD1, FOXS1, GRIK2, HNF1A, HOXA2, HOXA3, HOXB3, MICAL2, MYL9, PEAR1, PIK3CD, RASSF2, RBM20, SALL4, SLITRK5, TBC1D16, ZBED3
